Paper: PMC2672015
Gene lists read by software from the paper's tables and supplementary files (Rummagene). Names were converted to human gene symbols, whatever the organism studied; row order is not kept.

Column: ijms-10-01000.nxml--Gene_locus
Genes (7): TBP, ATN1, AR, ATXN1, HTT, CACNA1A, ATXN7
